Paper: PMC5932604 (part 2 of 2)
Source: Rummagene, which extracts columns of genes from supplementary tables. Genes are given as human symbols even where the study used another organism, and not in the table's order.

Column: supp_gr.229070.117_Supplemental_Table_S2.xlsx-Supplemental_Table_S2-Unnamed_5
Caption: Supplemental Material
Genes (1813): AACS AAMDC ABCB7 ABHD5 ABL1 ABLIM2 ABLIM3 ABR ACACA ACAP1 ACOT11 ACOX1 ACSF3 ACTL8 ACTN1 ACTR10 ACTRT2 ACVR1C ACVRL1 ACYP1 ADAD2 ADAM12 ADAM19 ADAMTS10 ADAMTS14 ADAMTS15 ADAMTS17 ADAMTS20 ADAMTS5 ADAMTS8 ADAMTSL4 ADCY1 ADCY6 ADCY9 ADGRA3 ADGRB2 ADGRD1 ADGRL2 ADIPOR2 ADNP ADPGK ADPRHL1 ADRA1A ADRA2C ADRB1 AFDN AFF3 AFG1L AFG2A AGAP1 AGBL5 AGO2 AGO3 AGPAT3 AGPAT4 AGTPBP1 AHNAK AHR AHRR AIF1L AIRIM AJAP1 AKAP6 AKR1A1 AKR1E2 AKT2 ALAD ALDH1A2 ALDH1A3 ALDH1L1 ALLC ALOX15 ALOX5AP AMBP AMFR AMMECR1 AMZ2 ANAPC4 ANGPT2 ANK1 ANK3 ANKRD11 ANKRD18B ANKRD33B ANKRD40 ANKRD44 ANKRD50 ANKRD63 ANKRD9 ANO2 ANXA2R ANXA4 AOC3 AOPEP AP3S1 AP4M1 APAF1 APBA2 APBA3 APBB2 APCDD1L APOL5 APOLD1 APP APPL2 AQP2 AQR ARAP1 ARAP3 ARFGEF2 ARGLU1 ARHGAP18 ARHGAP22 ARHGAP27 ARHGAP28 ARHGAP35 ARHGAP6 ARHGEF10 ARHGEF12 ARID1B ARID5A ARL15 ARL3 ARL4C ARMC9 ART5 ASAP1 ASAP2 ASB5 ASCC1 ASH1L ASIC4 ASIP ASPSCR1 ATAD3A ATE1 ATF1 ATG4B ATL1 ATP11A ATP2B2 ATP5MC2 ATP6V0E2 ATP9A ATP9B ATPAF2 ATPSCKMT ATRX ATXN10 ATXN7L1 AUTS2 AXIN2 AZIN1 B3GALT1 B4GALT4 B4GALT5 BACH1 BACH2 BAIAP2 BANF2 BANP BAZ1A BCAS1 BCAT1 BCL2L11 BCL7B BCOR BCR BDP1 BEND7 BFSP1 BHLHE23 BID BIN1 BIRC5 BKGD BMAL2 BMF BMP5 BMP7 BMP8A BMPER BNC1 BNC2 BNIP3L BNIP5 BPNT2 BRCA1 BRIP1 BRMS1L BRSK2 BSCL2 BTBD9 BTG3 BUB3 C11orf91 C14orf180 C16orf95 C17orf58 C19orf44 C19orf47 C1D C1GALT1 C1GALT1C1 C1QL1 C1QTNF1 C1QTNF8 C1orf167 C1orf174 C2CD2 C2orf76 C3orf18 C3orf80 C6orf132 C9orf72 CA4 CAAP1 CABLES1 CACNA1C CACNA2D3 CACNA2D4 CACNG4 CACNG6 CALD1 CALML3 CALML5 CAMK2B CAMKK1 CAMTA1 CANT1 CAPRIN2 CAPZB CASK CASKIN1 CASP7 CBFA2T2 CBFA2T3 CBS CBX7 CC2D1B CCBE1 CCDC124 CCDC138 CCDC182 CCDC27 CCDC32 CCDC40 CCDC43 CCDC54 CCDC57 CCDC62 CCDC68 CCDC88C CCKAR CCKBR CCND1 CCND3 CCNYL1 CD226 CD248 CD2BP2 CD300A CD72 CD9 CD93 CDC42BPA CDC42BPB CDC42EP4 CDCA7 CDH15 CDH23 CDK14 CDK15 CDK20 CDK5RAP2 CDKN1A CDKN1B CDKN1C CDKN2A CDYL2 CELSR1 CENPM CENPS-CORT CENPV CEP112 CEP15 CEP43 CERS1 CERS3 CES3 CFAP126 CFAP157 CFAP300 CFAP61 CFAP90 CHAF1A CHAMP1 CHD2 CHD6 CHD7 CHGA CHGB CHKA CHMP3 CHN1 CHRDL1 CHRM4 CHRM5 CHRNA1 CHRND CHST1 CHST11 CHST14 CHST5 CHSY1 CIB4 CIBAR1 CIITA CIMIP1 CIMIP5 CKB CKM CLCF1 CLEC11A CLEC3B CLGN CLIC3 CLMN CLN8 CLTRN CLVS1 CLXN CMIP CMTM4 CNOT6L CNR2 CNTN3 CNTNAP2 COBL COG1 COL23A1 COL4A2 COL5A1 COL6A1 COL6A2 COL8A2 COLEC11 COLEC12 COMT CORO1C COX4I1 CPA4 CPAMD8 CPLX4 CPNE1 CPPED1 CPSF1 CRACD CRB2 CREB3L1 CREBRF CRHR1 CRLF3 CRMP1 CRTC1 CRTC3 CRYBA4 CRYGC CRYL1 CRYM CRYZL1 CSE1L CSGALNACT1 CSMD1 CSNK1D CTAGE1 CTBP2 CTDP1 CTDSPL2 CTNNA1 CTNNBL1 CTRC CTSB CTTNBP2 CTU1 CUL2 CUX1 CXCR3 CYB561 CYCS CYP27C1 CYP2J2 CYP2W1 CYSTM1 D2HGDH DAAM1 DAB2IP DACT2 DAP DCBLD1 DCHS2 DCLK3 DCP1A DCP2 DCTD DCTN3 DDIT4L DDX53 DEGS1 DEGS2 DENND4A DET1 DGAT2L6 DGKB DGKG DHH DHRS12 DHRS7B DHX34 DIO3 DIP2C DIPK1C DIXDC1 DKK1 DLC1 DLG1 DLGAP1 DLGAP2 DLL1 DMRTA2 DMRTB1 DNAAF11 DNAH10 DNAI2 DNAJB12 DNAJB8 DNAJC1 DNAJC12 DNAJC24 DNAJC7 DNLZ DNMBP DOCK4 DPEP1 DPH6 DPP7 DPPA3 DPYSL2 DPYSL3 DPYSL4 DUOX1 DUSP1 DUSP29 DUSP8 DUSP9 DYM DYNLRB1 EBF2 ECE1 ECRG4 EDAR EDEM1 EDEM2 EDEM3 EDN3 EEF2K EFCAB12 EFCAB6 EFHD2 EFNA4 EFNB2 EGLN2 EHBP1L1 EHF EHMT1 EIF1AX EIF1B EIF2S3 EIF3D EIF3H EIF3L EIF4A2 EIF4G3 EIF5 ELFN2 ELN EMC7 EMID1 EML1 EML6 ENAH ENDOD1 ENDOU ENOX1 ENTPD6 ENTREP2 EPB41 EPC1 EPHA2 EPHA6 EPHA7 EPHB6 EPM2A EPN1 EPS15 EPS15L1 ERC1 ERCC1 ERCC4 ERCC6L2 ERFE ERG ERICH1 ERMARD ERN1 ERP44 ESR1 ESRRG ETAA1 ETFA ETNK1 ETS2 ETV4 ETV6 EVI5 EVL EVX1 EXOC2 EXOC6B EXOC7 EXT1 EXTL3 EYA4 EZR F3 FAAH FAAP100 FABP6 FAM124A FAM131A FAM131C FAM163B FAM187B FAM20B FAM20C FAM220A FAM53A FAM81A FAM9C FARP1 FAT1 FBLN2 FBN1 FBRSL1 FBXL20 FBXO21 FBXO25 FBXO7 FCGR2C FDFT1 FER FERMT2 FFAR1 FFAR2 FGF3 FGFR1 FGFR2 FGFRL1 FGGY FHDC1 FHIP1A FIBCD1 FLT1 FMN1 FMNL2 FN1 FOSL2 FOXC1 FOXD2 FOXD4L6 FOXF1 FOXF2 FOXL1 FOXN3 FOXO3 FOXO6 FOXQ1 FRG1 FRMD4A FRMD5 FRMD6 FSCN2 FURIN FUT8 FXYD4 GAA GABBR2 GABRG3 GADD45B GALNT1 GALNT10 GALNT2 GALNT7 GALNT9 GALNTL5 GALNTL6 GALR1 GALT GARRE1 GAS6 GATA4 GATA5 GATA6 GATAD2B GATB GBA1 GBP3 GCH1 GCHFR GCOM1 GDF15 GDF6 GDF7 GDNF GEMIN4 GET1 GFOD1 GFPT1 GFRA1 GGACT GGTLC1 GJA3 GJB2 GJD4 GLDN GLI2 GLI3 GLI4 GLIS1 GLIS3 GLRX3 GLUD1 GLYCTK GMDS GMPS GNA12 GNA14 GNAI1 GNB1L GNE GNG7 GNPDA1 GNRH2 GOLGA1 GOLGA8G GOLGA8Q GPATCH2 GPBP1L1 GPC1 GPC5 GPER1 GPI GPR146 GPR155 GPR20 GPR37L1 GPRC5B GPSM1 GPSM2 GPX3 GREB1L GRHL1 GRIN2B GRIN2D GRK5 GRTP1 GSE1 GSG1 GSR GTF2E2 GTF2F2 GUCY2C H1-10 H2AC6 H4C8 H6PD HACD2 HACL2 HAPLN1 HAPSTR1 HDAC4 HDAC5 HECW2 HEG1 HELZ HENMT1 HERC3 HES1 HEY1 HGFAC HHIPL1 HHIPL2 HIBADH HIC1 HIF1A HIF3A HIP1R HIVEP3 HK2 HLCS HLF HLX HMGN4 HNRNPH3 HNRNPLL HOMER3 HOXA3 HOXB1 HOXB3 HOXC12 HOXC5 HOXD12 HOXD3 HOXD8 HRCT1 HS1BP3 HS3ST3A1 HS3ST3B1 HS6ST1 HSD11B1 HSD17B3 HSD17B4 HSD17B7 HSPA4 HSPA8 HSPB1 HTR1B HTRA3 HTRA4 HTT HUS1B HUWE1 ID1 ID2 ID3 IDH1 IDH2 IDI2 IER5 IFI35 IFNE IFT27 IGDCC3 IGF1R IGF2 IGFBPL1 IGLL1 IGSF6 IKBKB IL10RA IL15 IL1R2 IL22RA1 IMPA2 IMPDH1 INO80D INPP5A INSM1 INSYN2A IQGAP1 IRAK1 IRAK2 IRF2 IRF2BPL IRF4 IRF8 IRS1 IRS2 IRX1 IRX3 ISL2 ISM1 ISOC2 IST1 ISY1-RAB43 ITGA3 ITGB3 ITGB3BP ITGB5 ITGB8 ITM2B ITPK1 ITPKB ITPR3 ITSN1 IVD IZUMO2 JAG1 JARID2 JCAD JPH4 KANK4 KAT6B KATNIP KAZN KBTBD11 KBTBD2 KCMF1 KCNAB2 KCNE3 KCNF1 KCNG1 KCNH2 KCNH3 KCNJ12 KCNJ15 KCNJ4 KCNK1 KCNMA1 KCNQ2 KCNQ4 KCNS2 KCNU1 KCTD1 KCTD12 KCTD19 KCTD3 KCTD5 KDM3B KDM4B KDM4C KDM6A KDM8 KIAA0319L KIAA0513 KIAA1614 KIF14 KIF25 KIF26B KIF2B KIFC3 KLF11 KLF13 KLF2 KLF6 KLHDC4 KLHL26 KLHL29 KLHL36 KLHL5 KLK4 KRCC1 KREMEN2 KRT35 KRT40 KRTAP5-6 L1TD1 LAIR2 LAMB4 LAMP5 LAMTOR3 LANCL2 LAPTM4A LARGE1 LARP4 LASP1 LBR LCN9 LCOR LDLR LDLRAD4 LDLRAP1 LGALS3 LHFPL2 LHFPL6 LHPP LHX4 LIMK1 LINS1 LITAF LMAN1L LMBR1 LMF1 LMO4 LMOD1 LMTK1 LNPK LPAR3 LPCAT1 LPCAT2 LRP5 LRPAP1 LRR1 LRRC70 LRRC71 LRRC8D LRRFIP1 LRRFIP2 LRSAM1 LSG1 LSM4 LTBP1 LTBP4 LURAP1L LY6G6D LY75 LYN LYPD1 LYPD5 LYPLA1 LYSMD4 LYST LYZL1 LYZL2 MACF1 MACROH2A1 MAD1L1 MAGI1 MAGI2 MALRD1 MAMDC2 MAML3 MANEA MAP2K4 MAP2K6 MAP3K4 MAP4K3 MAPK1 MAPK7 MAPKAP1 MARK4 MARVELD2 MARVELD3 MAST4 MBP MCC MCF2L MCF2L2 MCFD2 MCHR1 MCRIP1 MCTP2 MCU MCUB MDFI MDGA1 MDH2 MEAK7 MED12L MED13L MED15 MED25 MED26 MEF2A MEGF11 MEOX2 METRNL METTL15 MFAP2 MFSD1 MGLL MGMT MICAL2 MICAL3 MICALL1 MIDEAS MKNK2 MLC1 MLH1 MLH3 MLYCD MMADHC MMP16 MMP2 MMUT MN1 MNX1 MOB2 MOB3C MORF4L1 MPHOSPH8 MPRIP MPZL1 MR1 MRC2 MRFAP1 MRGBP MRPL38 MRPS18A MRPS5 MRTFB MSC MSI2 MSLN MTCL1 MTHFD2 MTMR1 MTMR2 MTMR7 MTOR MTSS1 MTUS1 MTUS2 MTX2 MUC2 MUC8 MVB12B MVK MXI1 MYADM MYC MYEOV MYLK MYLK3 MYO10 MYO15A MYO16 MYO7A MYOCD MYOG MYOM2 MYPOP MYT1L NAA20 NAA38 NACA2 NACC2 NADSYN1 NAGA NARS1 NAV1 NAV2 NCAPH NCBP3 NCOA2 NCOA7 NCR2 NDE1 NDEL1 NDUFA5 NDUFS6 NDUFV2 NECTIN1 NEDD8-MDP1 NEDD9 NEIL3 NEK6 NEURL1 NFATC2 NFE2L3 NFIB NFIC NFIX NFKB1 NGF NGFR NHERF1 NHS NID1 NKAIN1 NKD2 NLGN4Y NLRP7 NMRK1 NMT2 NOCT NOD2 NOL11 NOTCH1 NOTCH2 NPAS3 NPIPB11 NPIPB4 NPPB NPPC NPS NR5A2 NRCAM NRG1 NRIP1 NRL NRP1 NRP2 NSG1 NSMAF NSMCE1 NSUN6 NT5M NTMT1 NTN1 NTPCR NTRK2 NUAK1 NUDT11 NUMB NUP210L NUP37 NUP93 NUSAP1 NXF1 NXN NXPH4 OAZ2 OBI1 OCA2 OCRL ODAD1 ODC1 ODF2L OGDH OLFM2 OLFM4 OLFML2A OLIG1 OLIG3 OR1D5 ORAI3 ORC4 OSBP OSBPL10 OSBPL8 OSBPL9 OTUD3 P2RX2 P3H1 P3H2 PAK4 PALD1 PAM PAM16 PANX2 PAQR9 PARD3 PARP4 PARVB PARVG PAX5 PBX1 PBX3 PC PCBP3 PCCB PCED1B PCF11 PCLAF PCMTD2 PCNX1 PCNX2 PCSK6 PDE11A PDE1C PDE3A PDE4D PDE7B PDE9A PDGFA PDGFC PDLIM3 PDP1 PDXK PDZD8 PDZRN4 PEAK1 PEBP4 PELP1 PEMT PEPD PEX11G PEX39 PFKP PGF PGPEP1L PHACTR1 PHF21B PHGDH PHLPP1 PHTF1 PHYHIP PHYKPL PIAS1 PIEZO1 PIGO PIGP PIK3IP1 PIM1 PIM3 PIR PITRM1 PKD1L2 PKN2 PKNOX2 PLA2G2E PLA2G4E PLA2G6 PLA2R1 PLCB1 PLCE1 PLCH2 PLCL2 PLD3 PLEKHA7 PLEKHG6 PLGLB2 PLK5 PLPP6 PLXDC2 PLXNB3 PMEPA1 PNPLA1 PNPLA7 PNPT1 PODXL POLQ POLR2B POMT1 POMT2 POR POTEC POU3F1 POU5F1B PPARD PPIL6 PPP1R11 PPP1R13B PPP1R14A PPP1R1B PPP3CA PPP6R1 PRAG1 PRCP PRDM1 PRDM11 PRDM13 PRDM15 PRDM16 PRDM5 PRDX3 PRIM2 PRIMA1 PRIMPOL PRKAG3 PRKAR2B PRKD1 PRMT3 PRNP PROCR PROSER2 PROX1 PRPF6 PRPS2 PRR15 PRR5 PRRT4 PRSS12 PRSS16 PRSS23 PRTN3 PRXL2B PSAP PSAPL1 PSAT1 PSMB1 PSMC5 PSMG1 PSMG3 PSMG4 PSRC1 PTAFR PTCH1 PTDSS1 PTGES PTGR1 PTHLH PTK7 PTN PTPN1 PTPN23 PTPN4 PTPN9 PTPRA PTPRF PUDP PUS7 PUS7L PXDN PYGB QKI QTGAL RAB11FIP1 RAB11FIP2 RAB11FIP3 RAB20 RAB27A RAB28 RAB32 RAB35 RAB36 RAB3GAP2 RAB3IP RAB5B RAB5IF RABL2A RAD51B RAD54B RAD9A RAI14 RAI2 RALGAPA2 RAP1A RAP1GAP2 RAP1GDS1 RAPGEF1 RAPGEF2 RAPH1 RASA3 RASA4 RASD1 RBBP8NL RBFOX2 RBL2 RBM19 RBM27 RBM38 RBX1 RCBTB1 REEP3 REEP5 REEP6 RELL1 RERE RET RETREG1 RFC2 RFLNB RFX2 RGMB RGN RGS3 RHCG RIC3 RIC8B RIOX2 RIPK1 RLIG1 RNF113B RNF121 RNF146 RNF213 RNF215 ROCK1 ROR1 ROR2 RORA RPA1 RPAP1 RPL38 RPLP1 RPP25 RPS21 RPS24 RPS29 RPS6KA1 RPTOR RREB1 RRM2 RRM2B RRN3 RTEL1 RTL6 RTN4 RTN4RL1 RXRA S100PBP S1PR2 S1PR3 SALL3 SAMD10 SAMD11 SAMD12 SAMD4A SAP30BP SARAF SARDH SBK3 SBSPON SCARA3 SCARB1 SCGB1A1 SCHIP1 SCN1B SCUBE1 SDHA SDHC SDK1 SDK2 SEC13 SEC14L1 SEC22A SEC61B SEC62 SELENOI SELPLG SEMA5B SEMA6A SEMA6B SEMA6D SEPHS1 SERPINB6 SERPINE3 SESN1 SETMAR SFR1 SFTPD SFXN5 SGCD SGCG SGF29 SGK1 SGPL1 SGSM2 SH3BP4 SH3GLB1 SH3PXD2A SH3RF3 SHANK1 SHANK2 SHB SHROOM3 SIDT2 SIK1 SIM2 SINHCAF SIPA1L3 SIX1 SIX2 SKI SKOR1 SLC16A1 SLC17A9 SLC1A1 SLC1A2 SLC1A7 SLC24A4 SLC25A16 SLC25A37 SLC26A11 SLC27A1 SLC2A4RG SLC34A1 SLC35G2 SLC37A1 SLC37A4 SLC38A10 SLC38A5 SLC39A11 SLC3A2 SLC44A1 SLC44A2 SLC45A1 SLC47A1 SLC51A SLC5A10 SLC5A3 SLC6A6 SLC7A1 SLC7A7 SLC9A3 SLC9A6 SLC9B1 SLCO3A1 SLFN11 SLFNL1 SLIT1 SLIT2 SLIT3 SLITRK5 SLX9 SMAD6 SMAD7 SMARCD3 SMARCE1 SMCO4 SMO SMOC2 SMTNL2 SMU1 SMYD3 SMYD4 SNAI1 SNAI2 SNAP25 SNCAIP SND1 SNED1 SNU13 SNX13 SNX22 SOAT1 SOD2 SORBS3 SORCS1 SORT1 SOX10 SOX2 SOX8 SOX9 SP3 SPACA9 SPATA13 SPATA2 SPDL1 SPHK1 SPIDR SPMAP2 SPMIP3 SPOCK1 SPP2 SPPL2A SPRED2 SPRED3 SPRING1 SPSB1 SPTBN5 SQOR SRC SRCIN1 SRL SRPK2 SRPX SRRM2 SRSF4 SSBP3 SSC5D SSH2 SSR4 SSTR3 ST3GAL2 ST3GAL5 ST6GALNAC6 STARD5 STARD8 STARD9 STAT5B STC2 STK10 STK17B STK24 STK32B STK32C STPG2 STPG3 STYXL1 SUCLG2 SUCO SUGCT SUGP2 SULF2 SUMO3 SVIL SYNDIG1 SYNE3 SYNJ2 SYNPO TACC2 TACC3 TAF8 TAFA5 TAS1R2 TASOR2 TBC1D16 TBC1D2B TBC1D8 TBCD TBCEL TBL1X TBX2 TBX3 TBX4 TBX5 TCERG1 TCERG1L TCF12 TCF4 TCIRG1 TCP10L TDRP TEAD1 TEAD4 TEKT3 TENM2 TENM3 TENM4 TEPSIN TERF2 TESC TEX19 TEX44 TFCP2L1 TFF3 TGFBI TGFBR3 TGM2 THBS2 THOC3 THSD1 TIGD3 TJP2 TLCD3A TLE1 TLE3 TLN2 TM6SF2 TMC6 TMCC2 TMEM106C TMEM125 TMEM132B TMEM132C TMEM141 TMEM14B TMEM18 TMEM181 TMEM183A TMEM184B TMEM196 TMEM235 TMEM250 TMEM260 TMEM270 TMEM94 TMSB4Y TNFAIP8 TNFRSF4 TNFRSF8 TNIK TNPO3 TNRC18 TNRC6C TOB1 TOLLIP TOM1L2 TOMM20 TOMM34 TOP2A TOP3A TOX TOX2 TP53BP2 TPM1 TPM4 TPO TPP1 TPRG1 TPST1 TPX2 TRAF1 TRAPPC12 TRAPPC5 TRAPPC9 TRERF1 TRIM25 TRIM37 TRIM59 TRIO TRIP6 TRMU TRPM2 TRPV2 TRPV3 TSC22D1 TSEN2 TSHZ3 TSLIG1 TSPAN14 TSPAN32 TSPAN9 TSPYL5 TSSK6 TTC1 TTC23L TTC28 TTC5 TTC7B TTI1 TTLL11 TTLL12 TTLL5 TUBGCP3 TXNDC2 TXNDC5 TYW1 TYW1B UBASH3B UBE2I UBE2V1 UBE2V2 UBN1 UBQLN1 UBR2 UGGT1 UMODL1 UNC45B UNC5B UPK3B URI1 USP10 USP12 USP22 USP25 USP31 USP44 USP47 USP49 UTS2 UVRAG VARS1 VASN VAV2 VEGFA VEGFC VGLL4 VIPR1 VIPR2 VPS36 VPS51 VPS53 VSTM2A VSTM4 VTI1A VWA1 WBP1L WDR20 WDR4 WDR5 WDSUB1 WFS1 WIPI2 WNK1 WNK2 WNT10A WNT4 WNT9A WRAP73 WTIP WWP2 XDH XPC XXYLT1 XYLB XYLT1 YEATS2 YLPM1 YPEL1 YWHAQ ZBED11 ZBTB38 ZBTB46 ZBTB49 ZBTB8A ZC3H18 ZCCHC14 ZCCHC2 ZCWPW2 ZDHHC14 ZDHHC2 ZFAT ZFHX3 ZFP36L2 ZFP64 ZFPM1 ZFPM2 ZFYVE28 ZIC4 ZMAT2 ZMYND10 ZNF124 ZNF184 ZNF19 ZNF253 ZNF331 ZNF366 ZNF385B ZNF423 ZNF429 ZNF438 ZNF446 ZNF469 ZNF471 ZNF486 ZNF503 ZNF516 ZNF536 ZNF550 ZNF606 ZNF611 ZNF664 ZNF680 ZNF689 ZNF692 ZNF697 ZNF703 ZNF710 ZNF777 ZNF787 ZNF827 ZNF831 ZNF846 ZNRF1 ZNRF3 ZSCAN22 ZSCAN25 ZWINT ZYG11B

Column: supp_gr.229070.117_Supplemental_Table_S2.xlsx-Supplemental_Table_S2-Unnamed_6
Caption: Supplemental Material
Genes (1811): AACS AAMDC ABCB7 ABHD5 ABL1 ABLIM2 ABLIM3 ABR ACAP1 ACOT11 ACOX1 ACSF3 ACTL8 ACTN1 ACTR10 ACTRT2 ACVR1C ACVRL1 ACYP1 ADAD2 ADAM12 ADAM19 ADAMTS10 ADAMTS14 ADAMTS15 ADAMTS17 ADAMTS20 ADAMTS5 ADAMTS8 ADAMTSL4 ADCY1 ADCY6 ADCY9 ADGRA3 ADGRB2 ADGRD1 ADGRL2 ADIPOR2 ADNP ADPGK ADPRHL1 ADRA1A ADRA2C ADRB1 AFDN AFF3 AFG1L AFG2A AGAP1 AGBL5 AGO2 AGO3 AGPAT3 AGPAT4 AGTPBP1 AHNAK AHR AHRR AIF1L AIRIM AJAP1 AKAP6 AKR1A1 AKR1E2 AKT2 ALAD ALDH1A2 ALDH1A3 ALDH1L1 ALLC ALOX15 ALOX5AP AMBP AMFR AMMECR1 AMZ2 ANAPC4 ANGPT2 ANK1 ANK3 ANKRD11 ANKRD18B ANKRD33B ANKRD40 ANKRD44 ANKRD50 ANKRD63 ANKRD9 ANO2 ANXA2R ANXA4 AOC3 AOPEP AP3S1 AP4M1 APAF1 APBA2 APBA3 APBB2 APCDD1L APOL5 APOLD1 APP APPL2 AQP2 AQR ARAP1 ARAP3 ARFGEF2 ARGLU1 ARHGAP18 ARHGAP22 ARHGAP27 ARHGAP28 ARHGAP35 ARHGAP6 ARHGEF10 ARHGEF12 ARID1B ARID5A ARL15 ARL3 ARL4C ARMC9 ART5 ASAP1 ASAP2 ASB5 ASCC1 ASH1L ASIC4 ASIP ASPSCR1 ATAD3A ATE1 ATF1 ATG4B ATL1 ATP11A ATP2B2 ATP5MC2 ATP6V0E2 ATP9A ATP9B ATPAF2 ATPSCKMT ATRX ATXN10 ATXN7L1 AUTS2 AXIN2 AZIN1 B3GALT1 B4GALT4 B4GALT5 BACH1 BACH2 BAIAP2 BANF2 BANP BAZ1A BCAS1 BCAT1 BCL2L11 BCL7B BCOR BCR BDP1 BEND7 BFSP1 BHLHE23 BID BIN1 BIRC5 BKGD BMAL2 BMF BMP5 BMP7 BMP8A BMPER BNC1 BNC2 BNIP3L BNIP5 BPNT2 BRCA1 BRIP1 BRMS1L BRSK2 BSCL2 BTBD9 BTG3 BUB3 C11orf91 C14orf180 C16orf95 C17orf58 C19orf44 C19orf47 C1D C1GALT1 C1GALT1C1 C1QL1 C1QTNF1 C1QTNF8 C1orf167 C1orf174 C2CD2 C2orf76 C3orf18 C3orf80 C6orf132 C9orf72 CA4 CAAP1 CABLES1 CACNA1C CACNA2D3 CACNA2D4 CACNG4 CACNG6 CALD1 CALML3 CALML5 CAMK2B CAMKK1 CAMTA1 CANT1 CAPRIN2 CAPZB CASK CASKIN1 CASP7 CBFA2T2 CBFA2T3 CBS CBX7 CC2D1B CCBE1 CCDC124 CCDC138 CCDC182 CCDC27 CCDC32 CCDC40 CCDC43 CCDC54 CCDC57 CCDC62 CCDC68 CCDC88C CCKAR CCKBR CCND1 CCND3 CCNYL1 CD226 CD248 CD2BP2 CD300A CD72 CD9 CD93 CDC42BPA CDC42BPB CDC42EP4 CDCA7 CDH15 CDH23 CDK14 CDK15 CDK20 CDK5RAP2 CDKN1A CDKN1B CDKN1C CDKN2A CDYL2 CELSR1 CENPM CENPS-CORT CENPV CEP112 CEP15 CEP43 CERS1 CERS3 CES3 CFAP126 CFAP157 CFAP300 CFAP61 CFAP90 CHAF1A CHAMP1 CHD2 CHD6 CHD7 CHGA CHGB CHKA CHMP3 CHN1 CHRDL1 CHRM4 CHRM5 CHRNA1 CHRND CHST1 CHST11 CHST14 CHST5 CHSY1 CIB4 CIBAR1 CIITA CIMIP1 CIMIP5 CKB CKM CLCF1 CLEC11A CLEC3B CLGN CLIC3 CLMN CLN8 CLTRN CLVS1 CLXN CMIP CMTM4 CNOT6L CNR2 CNTN3 CNTNAP2 COBL COG1 COL23A1 COL4A2 COL5A1 COL6A1 COL6A2 COL8A2 COLEC11 COLEC12 COMT CORO1C COX4I1 CPA4 CPAMD8 CPLX4 CPNE1 CPPED1 CPSF1 CRACD CRB2 CREB3L1 CREBRF CRHR1 CRLF3 CRMP1 CROCC2 CRTC1 CRTC3 CRYBA4 CRYGC CRYL1 CRYM CRYZL1 CSE1L CSGALNACT1 CSMD1 CSNK1D CTAGE1 CTBP2 CTDP1 CTDSPL2 CTNNA1 CTNNBL1 CTRC CTSB CTTNBP2 CTU1 CUL2 CUX1 CXCR3 CYB561 CYCS CYP27C1 CYP2J2 CYP2W1 CYSTM1 D2HGDH DAAM1 DAB2IP DACT2 DAP DCBLD1 DCHS2 DCLK3 DCP2 DCTD DCTN3 DDIT4L DDX53 DEGS1 DEGS2 DENND4A DET1 DGAT2L6 DGKB DGKG DHH DHRS12 DHRS7B DHX34 DIO3 DIP2C DIPK1C DIXDC1 DKK1 DLC1 DLG1 DLGAP1 DLGAP2 DLL1 DMRTA2 DMRTB1 DNAAF11 DNAH10 DNAI2 DNAJB12 DNAJB8 DNAJC1 DNAJC12 DNAJC24 DNAJC7 DNLZ DNMBP DOCK4 DPEP1 DPH6 DPP7 DPPA3 DPYSL2 DPYSL3 DPYSL4 DUOX1 DUSP1 DUSP29 DUSP8 DUSP9 DYM DYNLRB1 EBF2 ECE1 ECRG4 EDAR EDEM1 EDEM2 EDEM3 EDN3 EEF2K EFCAB12 EFCAB6 EFHD2 EFNA4 EFNB2 EGLN2 EHBP1L1 EHF EHMT1 EIF1AX EIF1B EIF2S3 EIF3D EIF3H EIF3L EIF4A2 EIF4G3 EIF5 ELFN2 ELN EMC7 EMID1 EML1 EML6 ENAH ENDOD1 ENDOU ENOX1 ENTPD6 ENTREP2 EPB41 EPC1 EPHA2 EPHA6 EPHA7 EPHB6 EPM2A EPN1 EPS15 EPS15L1 ERC1 ERCC1 ERCC4 ERCC6L2 ERFE ERG ERICH1 ERMARD ERN1 ERP44 ESR1 ESRRG ETAA1 ETFA ETNK1 ETS2 ETV4 ETV6 EVI5 EVL EVX1 EXOC2 EXOC6B EXOC7 EXT1 EXTL3 EYA4 EZR F3 FAAH FAAP100 FABP6 FAM124A FAM131A FAM131C FAM163B FAM187B FAM20B FAM20C FAM220A FAM240C FAM53A FAM81A FAM9C FARP1 FAT1 FBLN2 FBN1 FBRSL1 FBXL20 FBXO21 FBXO25 FBXO7 FDFT1 FER FERMT2 FFAR1 FFAR2 FGF3 FGFR1 FGFR2 FGFRL1 FGGY FHDC1 FHIP1A FIBCD1 FLT1 FMN1 FMNL2 FN1 FOSL2 FOXC1 FOXD2 FOXF1 FOXF2 FOXL1 FOXN3 FOXO3 FOXO6 FOXQ1 FRG1 FRMD4A FRMD5 FRMD6 FSCN2 FURIN FUT8 FXYD4 GAA GABBR2 GABRG3 GADD45B GALNT1 GALNT10 GALNT2 GALNT7 GALNT9 GALNTL5 GALNTL6 GALR1 GALT GARRE1 GAS6 GATA4 GATA5 GATA6 GATAD2B GATB GBA1 GBP3 GCH1 GCHFR GCOM1 GDF15 GDF6 GDF7 GDNF GEMIN4 GET1 GFOD1 GFPT1 GFRA1 GGACT GGTLC1 GJA3 GJB2 GJD4 GLDN GLI2 GLI3 GLI4 GLIS1 GLIS3 GLRX3 GLUD1 GLYCTK GMDS GMPS GNA12 GNA14 GNAI1 GNB1L GNE GNG7 GNPDA1 GNRH2 GOLGA1 GOLGA8G GOLGA8Q GPATCH2 GPBP1L1 GPC1 GPC5 GPER1 GPI GPR146 GPR155 GPR20 GPR37L1 GPRC5B GPSM1 GPSM2 GPX3 GREB1L GRHL1 GRIN2B GRIN2D GRK5 GRTP1 GSE1 GSG1 GSR GTF2E2 GTF2F2 GUCY2C H1-10 H2AC6 H4C8 H6PD HACD2 HACL2 HAPLN1 HAPSTR1 HDAC4 HDAC5 HECW2 HEG1 HELZ HENMT1 HERC3 HES1 HEY1 HGFAC HHIPL1 HHIPL2 HIBADH HIC1 HIF1A HIF3A HIP1R HIVEP3 HK2 HLCS HLF HLX HMGN4 HNRNPH3 HNRNPLL HOMER3 HOXA3 HOXB1 HOXB3 HOXC12 HOXC5 HOXD12 HOXD3 HOXD8 HRCT1 HS1BP3 HS3ST3A1 HS3ST3B1 HS6ST1 HSD11B1 HSD17B3 HSD17B4 HSD17B7 HSPA4 HSPA8 HSPB1 HTR1B HTRA3 HTRA4 HTT HUS1B HUWE1 ID1 ID2 ID3 IDH1 IDH2 IDI2 IER5 IFI35 IFNE IFT27 IGDCC3 IGF1R IGF2 IGFBPL1 IGLL1 IGSF6 IKBKB IL10RA IL15 IL1R2 IL22RA1 IMPA2 IMPDH1 INO80D INPP5A INSM1 INSYN2A IQGAP1 IRAK1 IRAK2 IRF2 IRF2BPL IRF4 IRF8 IRS1 IRS2 IRX1 IRX3 ISL2 ISM1 ISOC2 IST1 ISY1-RAB43 ITGA3 ITGB3 ITGB3BP ITGB5 ITGB8 ITM2B ITPK1 ITPKB ITPR3 ITSN1 IVD IZUMO2 JAG1 JARID2 JCAD JPH4 KANK4 KAT6B KATNIP KAZN KBTBD11 KBTBD2 KCMF1 KCNAB2 KCNE3 KCNF1 KCNG1 KCNH2 KCNH3 KCNJ12 KCNJ15 KCNJ4 KCNK1 KCNMA1 KCNQ2 KCNQ4 KCNS2 KCNU1 KCTD1 KCTD12 KCTD19 KCTD3 KCTD5 KDM3B KDM4B KDM4C KDM6A KDM8 KIAA0319L KIAA0513 KIAA1614 KIF14 KIF25 KIF26B KIF2B KIFC3 KLF11 KLF13 KLF2 KLF6 KLHDC4 KLHL26 KLHL29 KLHL36 KLHL5 KLK4 KRCC1 KREMEN2 KRT35 KRT40 KRTAP5-6 L1TD1 LAIR2 LAMB4 LAMP5 LAMTOR3 LANCL2 LAPTM4A LARGE1 LARP4 LASP1 LBR LCN9 LCOR LDLR LDLRAD4 LDLRAP1 LGALS3 LHFPL2 LHFPL6 LHPP LHX4 LIMK1 LINS1 LITAF LMAN1L LMBR1 LMF1 LMO4 LMOD1 LMTK1 LNPK LOC400499 LOC730098 LPAR3 LPCAT1 LPCAT2 LRP5 LRPAP1 LRR1 LRRC70 LRRC71 LRRC8D LRRFIP1 LRRFIP2 LRSAM1 LSG1 LSM4 LSM8 LTBP1 LTBP4 LURAP1L LY6G6D LY75 LYN LYPD1 LYPD5 LYPLA1 LYSMD4 LYST LYZL1 LYZL2 MACF1 MACROH2A1 MAD1L1 MAGI1 MAGI2 MALRD1 MAMDC2 MAML3 MANEA MAP2K4 MAP2K6 MAP3K4 MAP4K3 MAPK1 MAPK7 MAPKAP1 MARCHF10 MARCHF3 MARK4 MARVELD2 MARVELD3 MAST4 MBP MCC MCF2L MCF2L2 MCFD2 MCHR1 MCRIP1 MCTP2 MCU MCUB MDFI MDGA1 MDH2 MEAK7 MED12L MED13L MED15 MED25 MED26 MEF2A MEGF11 MEOX2 METRNL METTL15 MFAP2 MFSD1 MGLL MGMT MICAL2 MICAL3 MICALL1 MIDEAS MKNK2 MLC1 MLH1 MLH3 MLYCD MMADHC MMP16 MMP2 MMUT MN1 MNX1 MOB2 MOB3C MORF4L1 MPHOSPH8 MPRIP MPZL1 MR1 MRC2 MRFAP1 MRGBP MRPL38 MRPS18A MRPS5 MRTFB MSC MSI2 MSLN MTARC1 MTCL1 MTHFD2 MTMR1 MTMR2 MTMR7 MTOR MTSS1 MTUS1 MTUS2 MTX2 MUC2 MVB12B MVK MXI1 MYADM MYC MYEOV MYLK MYLK3 MYO10 MYO15A MYO16 MYO7A MYOCD MYOG MYOM2 MYPOP MYT1L NAA20 NACA2 NACC2 NADSYN1 NAGA NARS1 NAV1 NAV2 NCAPH NCBP3 NCOA2 NCOA7 NCR2 NDE1 NDEL1 NDUFA5 NDUFS6 NDUFV2 NECTIN1 NEDD8-MDP1 NEDD9 NEIL3 NEK6 NEURL1 NFATC2 NFE2L3 NFIB NFIC NFIX NFKB1 NGF NGFR NHERF1 NHS NID1 NKAIN1 NKD2 NLGN4Y NLRP7 NMRK1 NMT2 NOCT NOD2 NOL11 NOTCH1 NOTCH2 NPAS3 NPIPB11 NPIPB2 NPIPB4 NPPB NPPC NPS NR5A2 NRCAM NRG1 NRIP1 NRL NRP1 NRP2 NSG1 NSMAF NSMCE1 NSUN6 NT5M NTMT1 NTN1 NTPCR NTRK2 NUAK1 NUDT11 NUMB NUP210L NUP37 NUP93 NUSAP1 NXF1 NXN NXPH4 OAZ2 OBI1 OCA2 OCRL ODAD1 ODC1 ODF2L OGDH OLFM2 OLFM4 OLFML2A OLIG1 OLIG3 OR1D5 ORAI3 ORC4 OSBP OSBPL10 OSBPL8 OSBPL9 OTUD3 P2RX2 P3H1 P3H2 PAK4 PALD1 PAM PAM16 PANX2 PAQR9 PARD3 PARP4 PARVB PARVG PAX5 PBX1 PBX3 PC PCBP3 PCCB PCED1B PCF11 PCLAF PCMTD2 PCNX1 PCNX2 PCSK6 PDE11A PDE1C PDE3A PDE4D PDE7B PDE9A PDGFA PDGFC PDLIM3 PDP1 PDXK PDZD8 PDZRN4 PEAK1 PEBP4 PELP1 PEMT PEPD PEX11G PEX39 PFKP PGF PGPEP1L PHACTR1 PHF21B PHGDH PHLPP1 PHTF1 PHYHIP PHYKPL PIAS1 PIEZO1 PIGO PIGP PIK3IP1 PIM1 PIM3 PIR PITRM1 PKD1L2 PKN2 PKNOX2 PLA2G2E PLA2G4E PLA2G6 PLA2R1 PLCB1 PLCE1 PLCH2 PLCL2 PLD3 PLEKHA7 PLEKHG6 PLGLB2 PLK5 PLPP6 PLXDC2 PLXNB3 PMEPA1 PNPLA1 PNPLA7 PNPT1 PODXL POLQ POLR2B POMT1 POMT2 POR POTEC POU3F1 POU5F1B PPARD PPIL6 PPP1R11 PPP1R13B PPP1R14A PPP1R1B PPP3CA PPP6R1 PRCP PRDM1 PRDM11 PRDM13 PRDM15 PRDM16 PRDM5 PRDX3 PRIM2 PRIMA1 PRIMPOL PRKAG3 PRKAR2B PRKD1 PRMT3 PRNP PROCR PROSER2 PROX1 PRPF6 PRPS2 PRR15 PRR36 PRR5 PRRT4 PRSS12 PRSS16 PRSS23 PRTN3 PRXL2B PSAP PSAPL1 PSAT1 PSMB1 PSMC5 PSMG1 PSMG3 PSMG4 PSRC1 PTAFR PTCH1 PTDSS1 PTGES PTGR1 PTHLH PTK7 PTN PTPN1 PTPN23 PTPN4 PTPN9 PTPRA PTPRF PUDP PUS7 PUS7L PXDN PYGB QKI QTGAL RAB11FIP1 RAB11FIP2 RAB11FIP3 RAB20 RAB27A RAB28 RAB32 RAB35 RAB36 RAB3GAP2 RAB3IP RAB5B RAB5IF RABL2A RAD51B RAD54B RAD9A RAI14 RAI2 RALGAPA2 RAP1A RAP1GAP2 RAP1GDS1 RAPGEF1 RAPGEF2 RAPH1 RASA3 RASA4 RASD1 RBBP8NL RBFOX2 RBL2 RBM19 RBM27 RBM38 RBX1 RCBTB1 REEP3 REEP5 REEP6 RELL1 RERE RET RETREG1 RFC2 RFLNB RFX2 RGMB RGN RGS3 RHCG RIC3 RIC8B RIOX2 RIPK1 RLIG1 RNF113B RNF121 RNF146 RNF213 RNF215 ROCK1 ROR1 ROR2 RORA RPA1 RPAP1 RPL38 RPLP1 RPP25 RPS21 RPS24 RPS29 RPS6KA1 RPTOR RREB1 RRM2B RRN3 RTEL1 RTL6 RTN4 RTN4RL1 RXRA S100PBP S1PR2 S1PR3 SALL3 SAMD10 SAMD11 SAMD12 SAMD4A SAP30BP SARAF SARDH SBK3 SBSPON SCARA3 SCARB1 SCGB1A1 SCHIP1 SCN1B SCUBE1 SDHA SDHC SDK1 SDK2 SEC13 SEC14L1 SEC22A SEC61B SEC62 SELENOI SELPLG SEMA5B SEMA6A SEMA6B SEMA6D SEPHS1 SEPTIN9 SERPINB6 SERPINE3 SESN1 SETMAR SFR1 SFTPD SFXN5 SGCD SGCG SGF29 SGK1 SGPL1 SGSM2 SH3BP4 SH3GLB1 SH3PXD2A SH3RF3 SHANK1 SHANK2 SHB SHROOM3 SIDT2 SIK1 SIM2 SINHCAF SIPA1L3 SIX1 SIX2 SKI SKOR1 SLC16A1 SLC17A9 SLC1A1 SLC1A2 SLC1A7 SLC24A4 SLC25A16 SLC25A37 SLC26A11 SLC27A1 SLC2A4RG SLC34A1 SLC35G2 SLC37A1 SLC37A4 SLC38A10 SLC38A5 SLC39A11 SLC3A2 SLC44A1 SLC44A2 SLC45A1 SLC47A1 SLC51A SLC5A10 SLC6A6 SLC7A1 SLC7A7 SLC9A3 SLC9A6 SLC9B1 SLCO3A1 SLFN11 SLFNL1 SLIT1 SLIT2 SLIT3 SLITRK5 SLX9 SMAD6 SMAD7 SMARCD3 SMARCE1 SMCO4 SMO SMOC2 SMTNL2 SMU1 SMYD3 SMYD4 SNAI1 SNAI2 SNAP25 SNCAIP SND1 SNED1 SNU13 SNX13 SNX22 SOAT1 SORBS3 SORCS1 SORT1 SOX10 SOX2 SOX8 SOX9 SP3 SPACA9 SPATA13 SPATA2 SPDL1 SPHK1 SPIDR SPMAP2 SPMIP3 SPOCK1 SPP2 SPPL2A SPRED2 SPRED3 SPRING1 SPSB1 SPTBN5 SQOR SRC SRL SRPK2 SRPX SRRM2 SRSF4 SSBP3 SSC5D SSH2 SSR4 ST3GAL2 ST3GAL5 ST6GALNAC6 STARD5 STARD8 STARD9 STAT5B STC2 STK10 STK17B STK24 STK32B STK32C STPG2 STPG3 STYXL1 SUCLG2 SUCO SUGCT SUGP2 SULF2 SUMO3 SVIL SYNDIG1 SYNE3 SYNJ2 SYNPO TACC2 TACC3 TAF8 TAFA5 TAS1R2 TASOR2 TBC1D16 TBC1D2B TBC1D8 TBCD TBCEL TBL1X TBX2 TBX3 TBX4 TBX5 TCERG1 TCERG1L TCF12 TCF4 TCIRG1 TCP10L TDRP TEAD1 TEAD4 TEKT3 TENM2 TENM3 TENM4 TEPSIN TERF2 TESC TEX19 TEX44 TFCP2L1 TFF3 TGFBI TGFBR3 TGM2 THBS2 THOC3 THSD1 TIGD3 TJP2 TLCD3A TLE1 TLE3 TLN2 TM6SF2 TMC6 TMCC2 TMEM106C TMEM125 TMEM132B TMEM132C TMEM141 TMEM14B TMEM18 TMEM181 TMEM183A TMEM184B TMEM196 TMEM235 TMEM250 TMEM260 TMEM270 TMEM94 TMSB4Y TNFAIP8 TNFRSF4 TNFRSF8 TNIK TNPO3 TNRC18 TNRC6C TOB1 TOLLIP TOM1L2 TOMM20 TOMM34 TOP2A TOP3A TOX TOX2 TP53BP2 TPM1 TPM4 TPO TPP1 TPRG1 TPST1 TPX2 TRAF1 TRAPPC12 TRAPPC5 TRAPPC9 TRERF1 TRIM25 TRIM37 TRIM59 TRIO TRIP6 TRMU TRPM2 TRPV2 TRPV3 TSC22D1 TSEN2 TSHZ3 TSLIG1 TSPAN14 TSPAN32 TSPAN9 TSPYL5 TSSK6 TTC1 TTC23L TTC28 TTC5 TTC7B TTI1 TTLL11 TTLL12 TTLL5 TUBGCP3 TXNDC2 TXNDC5 TYW1 UBASH3B UBE2I UBE2V1 UBE2V2 UBN1 UBQLN1 UBR2 UGGT1 UMODL1 UNC45B UNC5B UPK3B URI1 USP10 USP12 USP22 USP25 USP31 USP44 USP47 USP49 UTS2 UVRAG VARS1 VASN VAV2 VEGFA VEGFC VGLL4 VIPR1 VIPR2 VPS36 VPS51 VPS53 VSTM2A VSTM4 VTI1A VWA1 WBP1L WDR20 WDR4 WDR5 WDSUB1 WFS1 WIPI2 WNK1 WNK2 WNT10A WNT4 WNT9A WRAP73 WTIP WWP2 XDH XPC XXYLT1 XYLB XYLT1 YEATS2 YLPM1 YPEL1 YWHAQ ZBED11 ZBTB38 ZBTB46 ZBTB49 ZBTB8A ZC3H18 ZCCHC14 ZCCHC2 ZCWPW2 ZDHHC14 ZDHHC2 ZFAT ZFHX3 ZFP36L2 ZFP64 ZFPM1 ZFPM2 ZFYVE28 ZIC4 ZMAT2 ZMYND10 ZNF124 ZNF184 ZNF19 ZNF253 ZNF331 ZNF366 ZNF385B ZNF423 ZNF429 ZNF438 ZNF446 ZNF469 ZNF471 ZNF486 ZNF503 ZNF516 ZNF536 ZNF550 ZNF606 ZNF611 ZNF664 ZNF680 ZNF689 ZNF692 ZNF697 ZNF703 ZNF710 ZNF777 ZNF787 ZNF827 ZNF831 ZNF846 ZNRF1 ZNRF3 ZSCAN22 ZSCAN25 ZWINT ZYG11B
